Paper: PMC12902031
Gene lists read by software from the paper's tables and supplementary files (Rummagene). Names were converted to human gene symbols, whatever the organism studied; row order is not kept.

Column: 41467_2026_68284_MOESM1_ESM.pdf-13-Unnamed_3
Genes (6): DLST, DPH5, ZDHHC16, ENOSF1, GAPDH, SEPTIN6

Column: 41467_2026_68284_MOESM1_ESM.pdf-17-CEP192
Genes (14): BCL2L1, RBM42, TPRA1, MARCHF6, PLD3, RPL10, CLEC16A, ANKHD1, CLINT1, BCAP29, ABCC5, PTBP1, NDUFB10, EEF1A1

Column: 41467_2026_68284_MOESM1_ESM.pdf-17-RPL37
Genes (14): PTPN7, RPS2, TMEM14B, CTDSP2, SLC8B1, UBE2K, NAP1L1, STAT5A, GTF2A2, SH2D2A, NUP214, CCDC88A, RNPEPL1, COX20

Column: 41467_2026_68284_MOESM1_ESM.pdf-17-DNMT3B
Genes (14): IBTK, DCXR, ZC3HC1, FPGS, ATOSA, RBMXL1, EIF3H, TMEM44, RACK1, HMGA1, MGST1, FDPS, GPS1, CSNK2A2

Column: 41467_2026_68284_MOESM1_ESM.pdf-17-RAB18
Genes (14): PRMT5, KIF18B, EIF3E, GON4L, SUGP1, KMT2C, ENOSF1, HSPA8, YTHDF2, IPO9, RPL35, NACA, MRPS2, COCH

Column: 41467_2026_68284_MOESM1_ESM.pdf-29-Name_of_RBP_protein
Genes (14): RBM47, A1CF, RBMS3, PCBP1, RBM42, PABPC3, SRSF3, PCBP2, HNRNPA1, SRSF9, CNOT4, PTBP1, HNRNPA1L2, SRSF1

Column: 41467_2026_68284_MOESM4_ESM.xlsx-E722K-Unnamed_1; 41467_2026_68284_MOESM4_ESM.xlsx-E722K-Unnamed_2
Genes (123): POU3F3, IL1R1, PLEK, EPAS1, HAP1, ANXA6, KLHL4, KLK1, TEX19, THPO, SP8, DIPK1A, ASIC1, SRRM5, GSG1L, AKR1C3, AKR1C2, S100A9, FILIP1L, ZKSCAN3, SUGP1, AHNAK2, WSCD2, AHSP, BAMBI, LMX1B, CPVL, PGLYRP4, DEGS2, DTX4, TP53, SSX2, CRYBG1, PSD3, RIMS4, ANKRD55, KCNN4, SIPA1L2, WASHC5, FBN3, RNF144A, ZNF528, PTPRF, LDHA, IFI16, ALDOC, RPL36A-HNRNPH2, KCNJ8, PLCH1, TMEM233, ANKRD44, FAM178B, ALDH1L1, H2BC8, RPRD1A, PFKFB4, APPL1, SLAMF6, ENC1, NLGN2, TFR2, CDK8, ZNF362, IFITM2, SYCP2, PECAM1, MUC6, NBPF15, PNCK, GPX5, IGSF1, PIR, PPFIA4, ZFHX3, DHRS9, ANKRD33B, SOCS1, ALDH1A2, KCNG1, TENM1, SHKBP1, VIL1, NQO1, B4GALT6, NLRP4, DKK3, NUP210L, FN1, PKLR, KCNMB2, CEACAM1, SGSM1, RGS20, SMIM35, SLC6A8, HNMT, CLEC2D, TMEM247, FOSB, TRPV6, ACD, COL6A3, OLFM2, COBL, NR2F2, TGFB1I1, SLC6A19, SMIM24, FEZF2, ARID5B, GPR61, ATP8B4, H2AC12, CDCA7L, KLF10, AKR1C1, CKMT1A, CACNA1I, EGLN1, ANO9, CREM, PCLO, TMC8

Column: 41467_2026_68284_MOESM4_ESM.xlsx-E722K-Unnamed_3
Genes (124): RNF144A, CLEC2D, FOSB, SOCS1, SIPA1L2, KCNN4, AKR1C3, ANKRD33B, ACD, BAMBI, COBL, CREM, SLAMF6, EPAS1, KCNG1, PPFIA4, SUGP1, LDHA, ALDH1L1, RPS15A, DTX4, SYCP2, KLK1, FBN3, TMEM247, TFR2, SMIM35, DHRS9, CACNA1I, NLRP4, FILIP1L, OLFM2, S100A9, PECAM1, KLHL4, ATP8B4, HNMT, COL6A3, KCNJ8, CDK8, AHSP, SLC6A8, PKLR, FN1, DKK3, SHKBP1, CDCA7L, TMEM233, FEZF2, CEACAM1, ANO9, IL1R1, SP8, TEX19, PNCK, RPRD1A, GPR61, PLCH1, SLC6A19, NR2F2, ALDOC, AKR1C1, MUC6, H2BC8, RIMS4, RGS20, PGLYRP4, IGSF1, SMIM24, CRYBG1, RPL36A-HNRNPH2, WSCD2, LMX1B, TRPV6, TENM1, PFKFB4, NBPF15, NLGN2, FAM178B, GPX5, ALDH1A2, PTPRF, SSX2, TP53, APPL1, DIPK1A, NQO1, WASHC5, AKR1C2, EGLN1, DEGS2, B4GALT6, AHNAK2, GSG1L, PLEK, ASIC1, H2AC12, KLF10, IFITM2, ZKSCAN3, CKMT1A, PIR, SGSM1, THPO, TMC8, ARID5B, ANKRD44, HAP1, SRRM5, TGFB1I1, PSD3, KCNMB2, CPVL, ZNF528, POU3F3, ANKRD55, PCLO, NUP210L, ZNF362, ENC1, ANXA6, ZFHX3, VIL1, IFI16
